Paper: PMC12957526 (part 2 of 2)
Gene lists read by software from the paper's tables and supplementary files (Rummagene). Names were converted to human gene symbols, whatever the organism studied; row order is not kept.

Column: 42003_2026_9615_MOESM4_ESM.xlsx-Supplementary_Figure_25-Unnamed_5
Genes (212): RHOT2, PEBP1, FOS, RLF, NFKBIA, TOX4, CXCR4, SBDS, CCNH, DDIT4, HLA-DPA1, PPP1R16B, PER1, AKT1, FTL, ODC1, TSN, CCNL1, STAT3, NT5C, HERPUD2, MYADM, TMEM259, PIK3R1, HSH2D, ZNF331, NFKBIB, TRAPPC2L, CRY1, TENT5C, DNAJB1, RBBP6, KLF9, DYNLT1, SLC2A3, ACAA2, CSNK1G2, JUND, ARPC4, CST7, CEBPD, MRPL10, JUNB, KLF3, FAM177A1, C11orf21, BCAS2, UBE2J1, HOOK2, CD69, COL6A2, PTS, S100A9, TRABD, RINL, MVD, MAPRE2, SDR39U1, LITAF, PIK3AP1, SAT1, TAPBPL, TNFAIP3, HOPX, EFHD2, RBM3, KBTBD2, U2AF1L4, PGAP6, RPL22L1, LTBP4, DUSP2, ECD, G3BP2, SIAH2, MIF4GD, LAP3, TP53I13, AFF4, RNF125, CNN2, HDDC2, IFRD1, KLRB1, KLF6, HNRNPDL, YES1, NCBP2AS2, PHF1, SYAP1, SYNGR1, TOMM40, SLC25A36, CRCP, S100A8, ERN1, GZMB, SLC15A4, UBE2S, BTG2, HLA-DRA, SYTL3, ZNF683, PDE4D, CTSW, TSPYL2, NECAP1, PRDM1, PPIB, IDI1, HSPA5, MAP3K8, SLC71A1, ALYREF, ARL4C, HEBP2, TCIRG1, SF1, CCNT1, ZFP36, STX10, MAPK1IP1L, DDA1, PHACTR2, FTH1, SHFL, PNRC1, PCIF1, FOSB, REL, FBXO33, METRNL, CCL5, TMEM175, A2M, AGPAT4, POLR2J3, GOLGA8B, TYROBP, RUNX3, CHKB, TUBA1A, CEBPB, HLA-DMA, BRD7, PLAAT3, PGGHG, MMP24OS, PNN, CEMIP2, PZP, HERPUD1, PPIL4, MTFP1, HLA-DRB5, DNAJC2, CORO7, CSRP1, ACADVL, ZFP36L2, H3-3B, NFKBIZ, SRGN, ZNF326, IDS, COQ10B, ILF3, PILRB, COMMD2, PPP2R2D, CIRBP, STARD7, DUSP1, BAX, NCR3, NPC1, OOEP, EXOSC6, TSC22D3, COPS8, CPQ, GRK2, ERCC1, CHLSN, RAB24, NR4A2, JUN, GLTP, BHLHE40, RNF139, PPP1R15A, USP36, EMD, CREM, CCL4L2, UBC, MED30, VAMP2, BTG1, YPEL5, NR1D2, IFITM3, SNRPA, AGTRAP, LYZ, ULK3, YME1L1, PTGDR, CITED2, ZFPM1, MED10, ABCB1

Column: 42003_2026_9615_MOESM4_ESM.xlsx-Supplementary_Figure_26-Unnamed_5
Genes (1200): TMF1, DGUOK, PHPT1, XBP1, SYS1, TUBB4B, HIPK1, SSR2, SYNRG, MRPL54, HSP90B1, PDCD6, ARHGDIB, JMJD6, RNF214, GUK1, KIF1C, NHSL2, STXBP3, ANXA1, PTTG1IP, PTMA, RNF125, ILK, KRTCAP2, ATP2B4, MYL12A, TNPO2, FOXN2, FXYD5, CD63, LMAN1, CRIP2, SPTAN1, PLD2, SNRPG, TRAPPC4, ZNF552, SND1, ATP8B2, SERPINE2, ACTN4, SH3BGRL3, ELF1, ADAT1, FAM20B, HOXC10, CDV3, RPA1, RUNX3, MRPS23, ABHD17A, CALR, BCAS2, LTC4S, UNC119B, YPEL5, GPR65, PPP2CA, RORA, PABPN1, CMC1, CCDC171, ZNF599, IL10RA, EIF2B2, PTGER4, GSK3A, SCARF2, MYL6, RNF31, KTN1, SYT11, CROCC, RAB9A, TSNAX, CACYBP, ACADVL, GABARAP, CD83, PPP1R15A, RNPEPL1, RPS18, CHUK, ZNF821, TRMT6, LRP10, PSMB1, PUF60, DNAJC1, SYTL3, CST7, MYH9, CERS2, PPIA, RASSF2, EPN1, PRDM1, SRI, ZNF527, IL4I1, ITGB1, RUNDC3B, ARL4D, CYB5R4, FAM217B, AP2M1, ARCN1, RFX8, RAMP3, SUSD1, VHL, CTSL, RPL27A, CTSW, TMEM86A, RHOB, SOD2, AMD1, FBXO24, CA5B, ALOX5, TOB2, IGBP1, APH1A, ERCC1, M6PR, HLA-A, LTAP1, SH2D2A, BTAF1, RAP2C, ATP6V1F, GPSM3, RAB5A, DUSP16, FAM219B, SDCBP, TNFRSF1B, SLC35B2, ERN1, THRAP3, EGR1, ARHGAP30, MLX, NHERF1, GAB2, HOMER3, ARRDC3, SEC11C, CLK3, PNP, TMA7, ATP6V0A1, RMND1, SRP14, DEK, SAT1, PHF20, MSH5, SASH3, MORN4, PABIR3, MAP3K4, PEX16, ACTA2, MBP, RAP1A, ERH, LYRM1, GPM6B, UBE2J1, DNAJB9, TBPL1, KIF2A, ANP32E, TRAPPC1, RELB, NDRG1, KDM2A, HMGB2, SAMSN1, KIF5B, DRC8, GLUD1, LTBP4, GTF2IRD1, AKT1, PEPD, TAB2, COPA, SRSF7, ENO1, EXOSC4, PTPRC, ACAP2, TRABD, S100A11, NAA10, RCBTB2, PRP4K, DLEC1, ERO1A, VMP1, EIF4E3, GDI2, SPA17, DALRD3, AGAP3, ICAM2, PERP, TRIOBP, L1CAM, IRF2, HNRNPUL1, CEBPB, CD74, MAP1LC3B, CHMP2A, FAS, STK17B, EFHD2, HINT1, WAS, HEBP2, RNF166, MYLK4, AKAP12, TADA3, ANKRD13A, EZR, PRR13, FBXO7, SIK3, FERMT3, SPTSSA, NTMT1, CACNA1H, ODF2L, HNRNPR, DPP9, PFN1, DNAJB1, ARL6IP1, EHBP1L1, LIME1, SUB1, CCDC120, APEX2, RAB1B, BSG, LRRFIP1, ORAI1, DDX21, SDF2L1, PPM1G, C1orf122, OPRL1, CHD1, PPP1CA, PDLIM5, CSNK2A1, HERPUD1, PPP1R12C, CDK2AP2, TNFAIP3, CYBA, PI16, UFC1, PPP1CB, ARHGEF3, LPP, TMEM238, GPRC5D, ELK3, ZNF672, HOOK2, PELO, HERPUD2, BABAM1, VDAC3, GDI1, EMP3, TAF7, YWHAB, H2AC20, PLCD1, SEL1L3, POU2F2, SYF2, PBX4, TMEM64, ZC3H12A, IKZF3, BTG3, RAB11FIP5, TRAPPC11, ARID5B, SNX17, STX5, ZCCHC8, AGTRAP, MVB12A, DIAPH1, TXNIP, MGST3, MBD2, ZBP1, ENO2, FDFT1, LPCAT4, MED25, MDFIC, CTDNEP1, KLF11, KRTAP10-4, NFATC1, PRKX, GLIPR2, HNRNPA3, CAMSAP1, SDHAF2, FGD6, MAPKAPK3, SLC38A1, TXN2, EVA1C, ABLIM1, RCSD1, KBTBD11, UBXN4, LYPLA2, MAP7D1, STK4, CMTM7, ARL6IP6, IER5, ADAR, MTDH, PPP1R15B, CD48, GNAI2, GATA3, EIF3G, TCP11L2, SUPT7L, PRPF4, CKAP2, HCST, CEP15, TM9SF1, EMC4, HCFC1R1, CAPN2, HOXB4, HIVEP2, EID1, CFL1, VASP, TBCA, SPOCK2, TRMT112, RAC1, CDC14B, ADRM1, CDC14A, COMMD5, STARD7, C12orf75, BAX, TIMP1, ACTB, RPS6KA1, ETF1, SRRM1, EMP1, VCP, VDAC1, APBA3, SF3B2, LMO4, CORO2A, CDC42SE2, HACD4, HAUS7, EIF1, TGIF1, HGD, TWF2, MAK16, GPRIN3, SMCO4, NINJ2, CORO1B, VPS11, RPS6KA3, FBRS, TMEM242, SF1, CGGBP1, ELOVL5, GNB2, EHD1, CD226, CCL5, RAP2B, GON4L, LHFPL2, FDPS, TAPBP, CLIC1, IFI16, SLC35D2, YWHAH, MTIF3, RHEB, FBXO4, SRRM2, DNAJB14, BUD31, NEK6, ZC3H18, TRADD, GPR183, BTG2, PDCD1, MFHAS1, DNAJC8, CHIC2, ALDOA, SH3KBP1, ACVR1, ZBTB38, PAIP2, DDX5, MTPN, MAP2K2, KATNIP, TAGLN2, COX17, GABARAPL2, ITM2B, TOMM6, SPRYD3, SQSTM1, ITGB1BP1, TMX4, DYNLL2, RTN4, SESN1, SAP30, SLC25A51, TAGAP, ETV2, BCAP31, SIPA1, PYM1, EDEM2, COTL1, TPD52, BACC1, CHCHD2, EVI2B, H3-3B, DARS1, GAL3ST4, HP1BP3, PANK2, CCDC127, AP1B1, ATG14, HNRNPU, IL2RG, SPCS2, SH3BGRL, IRF1, TMEM167A, ARID4A, IDS, CUTA, CCDC107, IL7R, NFKB2, ARPC3, SOX6, EIF3K, CENPM, FMNL1, RALY, GREB1L, RAD50, STK10, P4HB, DOK2, HAGHL, CRIP1, RAC2, KRCC1, SRGN, CCNH, DYNLT1, SLC38A2, CYTH2, JAML, ABRACL, AP1S2, ZFP36, COL4A3, LAMA2, CLDND1, POLH, RAB4A, OSBPL8, GSPT1, NR1D1, ARID4B, SNX2, LAMP1, GPS2, TMEM170A, VCF1, RGS17, ATP6V0C, DXO, PPP2R5A, STT3B, HNRNPF, WRAP73, GNG5, KMT2A, MYADM, SET, TRIM47, SOCS7, PPP4C, LMAN2, NDRG3, TMED10, SYNE2, MYO1G, CHMP4A, TRAPPC2, DUSP6, GNB1, NDUFA7, TSPAN2, PSMC2, S100A10, RAB14, BCLAF1, UQCRC2, SIRT7, SH3BP5, AHCYL1, GPT2, THAP5, RAPGEF2, CNN2, ANKRD28, FYRD1, NGDN, SIRT2, RPL28, TAF1A, DHX36, CIB1, SURF4, MRPL36, EHD4, PDCD4, SNU13, ANKRD42, SMAP1, VCPIP1, ISY1, MAGED2, MPP2, AQP3, TERF2IP, CDC37, RNF19A, SLC10A3, HAUS3, IVNS1ABP, HM13, TSC22D3, MON1B, ARPC4, TGFB1, PRR7, MAP4K2, GOLGB1, TSPO, MYL12B, COX6B1, PBXIP1, ARHGDIA, CDKN1B, IQGAP2, GADD45B, SIGMAR1, SSU72, SLC75A1, DDOST, TRAPPC6A, CCNDBP1, MAP3K11, UBC, HLA-DQB1, AHNAK, PLEKHA5, MED10, NDUFAF3, RER1, ENSA, RAB29, NUP62, BCL6, SLF1, TRA2B, MRPL3, SPINT1, LCP1, LGALS8, FOS, L3MBTL2, COPRS, MSN, KAT6B, CCND2, KBTBD2, RHOT2, SON, PTPN9, MRPL28, CALM1, MBD3L1, CTSA, WRNIP1, MTRF1L, AP3S1, RBM39, CEBPG, DNAAF1, SNRPA, LDHA, MTCH1, CDC123, SIAH2, SMNDC1, B3GNT2, PLP2, CANX, CAPNS1, TTC39C, TBC1D9B, XRN2, DAZAP2, LAMTOR4, SLC2A3, GMFB, TMEM184C, EEPD1, NSG1, BHLHE40, ATF4, IER2, TPGS1, SDF4, ARPC2, PIK3R1, SF3B6, CCNI, P2RX5, ITPA, JUNB, DNMT1, CD82, MTA2, IGFBP3, LAG3, RAB7A, NR4A2, PARP1, EIF3A, CHLSN, ITGB2, TOB1, KIF5C, CHEK1, PSMD14, OPTN, MAP9, HSPA1B, SSBP4, TESK1, MCL1, ARL4A, TMEM147, TTC1, FNBP1, H2AZ1, KLF3, OTULIN, VKORC1, RBPJ, TUBA1A, TSPYL1, SPCS3, THUMPD3, WTAP, ANKRD12, DUSP5, B4GALT1, PCM1, UHMK1, CFLAR, PAG1, NDE1, COMMD6, LUZP1, MIEN1, DPP3, ADGRE5, PAK2, B3GNT9, VPS4B, YME1L1, GNA13, BUB3, PSMB3, TNFRSF4, DNAJA2, ALYREF, MINK1, MMADHC, PNKP, ZNF652, PER1, TXN, PTPN1, TSPAN9, DENND2B, SERF2, MAP3K1, ZNFX1, TRAF7, BIRC3, PKIB, ADARB2, GPR171, ZNF816, PNPO, SPDYE2B, PPP1R7, INSIG1, SNRPB, DUSP23, CALHM2, SLC52A2, MAP2K3, TMC6, PNPLA8, ZCCHC9, PLEKHG3, OSBPL3, TFIP11, CLN3, DDT, HTATIP2, KLF6, RPL6, AHR, LYL1, LGALS1, MYDGF, MAP4, LIMS1, DPM2, SYTL1, C2orf68, GLIPR1, CFL2, COMMD8, CAPZA1, SEC61G, SIGIRR, PLPP5, DHRS7, SIAE, SUMO1, MRPS21, RABAC1, TCEAL4, AKIRIN1, ESYT1, YIPF5, UBXN11, ARF6, COX8A, BATF, YWHAZ, PRR5, MBD4, TPM3, PSTPIP1, TMEM263, LAMTOR1, UBE2D3, STOML2, PPP1R18, CD47, DIXDC1, GNG2, PLK2, RAB11A, EPC1, CDC26, GOSR2, LPIN2, TBC1D25, TMEM50A, ZNF837, RAB39A, ARHGAP15, NDUFAF7, ANXA2, TPP1, FAM107B, CD69, CITED2, INPP5D, JAK1, ANTXR2, SNRPA1, CDC42, NR1D2, PLK4, SRPRA, CSNK2B, HAPSTR1, NAGPA, PLEKHO1, GNPTG, HMGN4, DDX3X, REEP5, ANXA5, RRP12, COX7A2L, PPME1, TRAPPC2L, ELOVL1, RHOA, AK1, PDIA3, MANF, ARF5, STAMBP, CHRNE, BTF3, RHOG, LIF, EIF4G2, HOPX, ISCA1, CSNK1G2, MRPS34, ARIH1, COG3, NLRP3, NDUFS6, MAPK1IP1L, VASH1, GRK2, MAN1A2, PRKCQ, PAQR7, TIFA, DLGAP3, TMBIM6, GAPDH, ZNRF1, NUCLEOLIN, ATP6V0E1, STX4, PARVG, TNF, FAM117A, AZIN1, WHAMM, FTH1, ACOT9, CRY1, NOX3, CDH4, SLC25A24, LIPE, SERINC1, SFPQ, HMGB1, DOLK, DEGS2, CMTM8, IL12RB1, VDR, G3BP2, NUP98, JUN, CWC15, TM9SF2, EIF6, GYG1, ATP6V0D1, FAM24B, LSR, DUSP2, PHF1, NDUFA6, PGAM1, COPS2, SUN2, CFAP97, FAM50A, OTUB1, FBRSL1, ELP5, CLTA, STX3, AKIRIN2, MEA1, KXD1, CASP4, AP3M2, RBBP6, CTSC, NAB2, SNIP1, POFUT2, ZBTB7A, CD151, SPSB3, GET4, CNPY3, NAPA, ETS1, XPC, TNIP1, KDELR2, TPM4, COX5B, MIER1, CXCR3, RANGRF, REEP4, SYNJ2, YRDC, LMNA, TMEM59, RGS14, MIF, FSCN1, CORO7, BRD2, CCNK, CD53, OST4, PHLDA1, SPRING1, SF3A1, SCP2, ATP13A1, CCDC85B, PRDX5, GNG11, EIF5A, CREM, KGD4, DYNLRB1, PTP4A2, EBP, RNF10, TBCB, CCDC51, CMTM6, ADSS2, CCR6, HSPA1A, RPL26, TMBIM1, ALOX5AP, S100A4, EPHA4, FAM110C, STK24, PDIA6, CYB5R3, NFKBIA, GTF3A, KDM6A, RALGDS, RCN2, CCNL1, NANOS1, ZYX, FBXW5, BAG4, SSR4, RFK, TIMM23, JUND, MPZL3, KCNA3, STING1, PSMA3, CLSTN1, CCNI2, EMC3, CAPG, TCF25, CD5, TCIRG1, CDC42EP3, NDUFB10, B2M, MEST, TMEM109, NAP1L5, TMED5, RAB22A, PPP2R5C, PREX1, RPL23A, BCL10, TRAPPC3, IFI27L2, FLNA, MYLIP, ADIPOR1, RAB18, PMVK, PPP1R16B, CSK, PYURF, PSMA6, MAPRE1, PGBD2, C10orf90, IQGAP1, NAT9, POLR2C, SNRNP200, NUDT5, ZAP70, TJAP1, DUSP1, ISCU, SEMA4C, FOSL1, RPN1, PLCB2, ST6GALNAC6, RNASEK, FOSB, AURKAIP1, ISG20, DNAJA1, JMY, HNRNPH3, ELF4, PPP6R1, IFIH1, BECN1, PDIA4, CRTAP, PDCD10, TRAPPC2B, GPATCH1, EIF4A2, SLC25A33, TCEA2, CYP4V2, NDUFB2, NPDC1, TUBA1B, RPL22L1, TP53INP1, ACVR2A, CD44, CCDC9, UBL5, SNX5, GOLPH3, SELPLG, ARPC1B, RGMB, NECAP2, GSDMD, CD52, STUB1, OSM, COX14, TMEM248, PIP4K2A, CD320, BCL7B, LINGO1, CCDC47, ARPC1A, PGLS, CEP164, NPIPB15, ODC1, CEP57, SEC11A, CAST, ACTR2, TIPARP, FRMD4B, SH3BP1, FLI1, NADSYN1, FIBP, ZNF543, LPAR6, PTGES3, PTBP3, CIRBP, MIB1, ARIH2, ARF1, BLOC1S1, TMED4, ACOT8, MRPL33, ZBTB2, COX6A1, OSTF1, WDR83OS, EPB41L1, RANGAP1, TNIP2, RGCC, ATP6V0B, SUPT4H1, ROCK1, MOSPD1, RBM3, BAZ1A, AP2B1, MOB4, SNAP29, OGDH, CASP8, MAP4K1, C2CD2L, SNF8, GPR35, STX11, OSBPL7, MAPRE2, FXYD1, FKBP11, DYNC1H1, RGS1, NME2, REL, TOM1, TCF3, TLN1, ASPHD2, ARF4, ERBB2, YWHAQ, SLC7A1, DAD1, TBK1, CKLF, COMMD3, MRPL10, MATCAP1, FGF14, HSPA9, NDUFA13, EML4, CRYGN, APOBR, RNF167, AEN, TBCC, PIGV, RNF149, TRPV2, RAB8A, HNRNPM, ATG101, RCCD1, CASP8AP2, PGP, SETD5

Column: 42003_2026_9615_MOESM4_ESM.xlsx-Supplementary_Figure_35A-source_data__Supplementary_Figure_35A_The_differentially_expressed_genes_in_naïve_B_cells_of_GDM_group_compared_to_NP
Genes (100): RPL37, RPL13A, AUP1, CD83, UTRN, GLO1, NFKBIA, MT-ND6, MT-CO3, MT-ND2, RPL27A, TMEM259, DDIT4, ZFP36, H3-3B, EIF5, EMD, CNTNAP2, RAB11B, JUND, ZCCHC7, PPP1R15A, MT-ND5, FXYD5, JUNB, MARCKSL1, PFKL, HLA-C, H1-4, RPL38, TXNIP, AUTS2, HNRNPDL, SECISBP2, NOTCH2, UBC, ARHGAP24, MT-ND3, SLC35F1, TSC22D3, PLPP5, ARHGAP15, PAX5, CXCR4, RPS29, DPP7, FCRL1, MT-CO2, HLA-DRB5, SPSB3, C1orf162, RBM3, TRMT1, RPS10, PLEKHA2, CTSH, RFX7, ARF6, AFF3, RPL37A, RAD23A, CIRBP, FOS, RIC3, RBFOX2, YBX3, SESN1, PNRC1, TSTD1, OOEP, PPIB, TMEM123, RNH1, PNISR, RPS26, MS4A1, ORAI2, VAMP2, CD19, WNK1, DUSP1, SDR39U1, IKZF3, REL, ZFP36L2, CCNI, NT5C, MT-CYB, KCNQ5, SAT1, BTG1, MCRIP1, MAP3K1, JUN, KLF6, SMDT1, MBNL1, LAPTM5, CD69, RPL41

Column: 42003_2026_9615_MOESM4_ESM.xlsx-Supplementary_Figure_51A-source_data_Supplementary_Figure_51A_Differentially_expressed_genes_in_CD14_monocytes_of_GDM_group_and_NP_group
Genes (375): SLC2A6, MCMBP, RAP2C, SDR39U1, IDI1, IPCEF1, RPL38, NFIL3, HSPA8, NAPRT, TMEM259, GNLY, BICD2, SMAD3, PPBP, HNMT, KLF11, CX3CR1, NR4A1, UBC, WARS1, ATP1A1, IFI44L, HERC5, BIN3, KBTBD2, NSF, NFKBIB, RPL10A, LPAR1, HOOK2, GLIPR1, PLXND1, TSC22D3, GPR132, NAMPT, KCNE3, B4GALT1, HIF1A, BTG2, SLCO5A1, IFITM3, MT-CO3, PAXX, VCPIP1, FARS2, ZNF710, CSRNP1, IER2, CD93, ARID5B, CENPC, CD52, TXNDC11, TOM1, HLA-C, ISG20, PMAIP1, SLC31A2, SAMD4A, TP53BP2, RLF, BMP2K, NFKB1, RELB, GSR, DENND5A, G0S2, FAM89B, RPS10, FNIP2, GAPT, BHLHE40, RAB27A, CYRIA, HNRNPDL, OTUD1, NRGN, BCL3, CCL4, AZIN1, SLC12A7, PADI4, IRF1, EGLN1, HLA-DQA1, RNMT, RPL22L1, MOB1B, PTPN1, HLA-DMA, UBE2S, ETF1, ZFP36, PPIF, ATP1B3, RPL41, MAPKAPK2, IFI44, MT-CO2, RPS20, MGA, CD83, JUNB, RAB24, PATL2, SLC26A3, XBP1, TRIB1, RASA1, RNF138, PNRC1, PTPN9, ADK, LENG8, NRG1, MT-ND4L, SQSTM1, DENND3, VAMP2, PABPN1, PDE4B, IER5, SIGLEC1, IFITM1, GBP2, UBE2J1, CCDC200, LDLR, NAPA, P2RX1, CHKA, DUSP1, ATF3, ATP8B4, TNFAIP6, FKBP5, RNF144B, KDM6B, ATF7, UBALD2, RPS29, PPT1, JUND, TCIRG1, ETS2, LITAF, SLC71A2, MT-CYB, CXCR4, CDKN2D, NFKBIA, EREG, SMDT1, SERTAD3, RPL21, MXD1, MCL1, TMEM176B, RPL37A, RASGEF1B, IER3, BST1, IRF7, MED10, CHD1, C12orf57, HSPA1A, NFKBID, PDXDC1, TSC22D2, H4C3, NUDT2, MT-ND4, RPL27A, TBC1D10C, AQP9, TICAM1, RNASE6, ATP2B1, LCP2, ADSS2, IFITM2, RBFOX2, GBP3, SFMBT2, CUL1, SYTL1, CSGALNACT2, NEK6, RPL13A, PLK3, ZNF267, SLC11A1, SLC9A8, SH3TC1, GBP1, ICAM1, ID2, SIRPB2, LIMK2, ALOX5AP, CCL5, ZDHHC1, DUSP2, HEATR5A, PRKCE, MAFB, WDR26, SAP30BP, PER1, CLIC4, CHLSN, RHOT2, SKIL, CEPT1, ORAI2, IL1B, REL, PSME2, EIF5A, ZNF217, FMN1, IGF2BP2, CHKB, SCO2, CARD19, GADD45B, SSR1, C9orf72, HIVEP1, CDKN1A, TLR1, NKG7, NFKB2, RYK, FRAT2, UBAP1, ZCCHC2, SLC25A28, ZFPM1, MIB1, CCL3L1, SAT1, SRGN, NBN, ANXA6, FOS, CYP27A1, WTAP, PHB2, JUN, SNX9, CCNL1, CYP1B1, GCH1, LPAR6, MIDN, RILPL2, NR4A2, GBP5, BCL2A1, MAP3K7CL, PLEKHM2, SOD2, TNF, PPP1R15A, CCND3, ABCA1, ARL4C, SGK1, EPSTI1, H1-4, ZNG1E, TBK1, EDEM3, FCHO2, PPA1, NHSL2, SOCS3, LIPA, CCL3, BEST1, AHNAK, NR1D2, BCL6, CTNNB1, NINJ1, PLEKHG2, TMEM176A, MAP3K8, USP36, DCAF12, SLFN5, PIM3, ACAP3, PLAUR, AP5Z1, PFKFB3, MT-ATP8, RBBP6, SAMSN1, STK39, IVNS1ABP, PTS, BTAF1, ST3GAL6, H3-3B, VPS9D1, RABGEF1, RPL37, EGR1, TSPAN4, NLRP3, SAP18, CIRBP, TNFAIP3, ATF5, METTL9, USP12, MAPK6, CRYBG3, JAZF1, MYO15B, ATP2B4, PDIA6, SLC3A2, DNAJC13, EAF1, P2RX4, RHOB, SERPINB9, ZBTB16, OOEP, RIPK2, ACSL1, OXSR1, CRCP, KCTD12, HECA, PYGL, SH3GL1, CXCL8, CPSF2, MNDA, NCOA7, TAGAP, RAB20, SBDS, PPCDC, KLF6, ATP5MC1, PIGX, KLF10, CCR2, DDX21, SPSB3, STAT1, RPS27, AKAP8, SNRPA1, PLIN2, SH3BP5, CLEC4E, TPT1, TEX14, RNF19B, PLEK, TLR8, NAPG, NFKBIZ, ITPRIP, TMEM107, HLA-DRB5, HLA-DQB1

Column: 42003_2026_9615_MOESM5_ESM.xlsx-CD8_CTL-GNLY-Difference_of_CD8_CTL-GNLY_gene_expression_between_GDM_group_and_NP_group
Genes (200): JUNB, PABPN1, HLA-DPA1, IFI30, RPL35, NT5C, RPL37A, PGAP6, CPQ, DDIT4, NDUFA3, RPL27, RBM25, CCNI, HERPUD1, DUSP2, HLA-DMA, ZFPM1, RPL13A, EVL, PAM, BTG2, NOP53, HPS1, CEMIP2, MZT2A, NUCB2, PWP1, NFKBIA, PTGER4, RBFOX2, RPL37, PHACTR2, REX1BD, RPL36, RPL41, ZNF683, ACAP1, RPL27A, ACTB, MT-ND4L, TXN2, RPL35A, HLA-DRA, RBM3, S1PR1, RPL4, RPS21, CXCR4, TNFAIP3, MT-CO2, UQCRB, SLC25A20, TMEM259, PLAAT3, BTG1, GRK2, M6PR, DTHD1, CD300A, BRD7, GOLGA8B, RPL21, U2AF1L4, TMEM175, OOEP, THEMIS2, RPS27, RPL31, AFF4, IFITM3, HLA-DRB5, RPS29, NDUFB1, TSC22D3, H1-4, NELFCD, JUND, SNRPA, TRABD, GNLY, ARPC4, PSMD11, ATP5F1E, RPS16, BAX, REL, POLR2J3, ID2, CAST, PEBP1, CTSW, MT-ATP8, NUTF2, KLF3, CMTM6, MED10, LAIR1, STX10, SLC38A1, UTS2, CALM1, CDC42, TIGIT, ATP5ME, SDR39U1, SDCBP, CD55, NPC2, DUSP1, CORO7, CCL4L2, HLA-B, BPTF, S100A9, PNRC1, CNN2, PNN, ATP5MC1, NFKBIZ, TMED4, CD69, CX3CR1, PPM1M, FTH1, IVNS1ABP, CCNL1, PFKP, HLA-DQB1, GBP5, LEPROTL1, VAMP2, TOX4, SLFN5, PPP1R15A, LYST, ICOS, LYZ, RPS20, SMAP2, NPC1, MBD2, H4C3, C11orf21, COPS9, ACAA2, FOS, RAB22A, CISH, GRB2, GPX4, GIMAP4, ECHDC1, DHRS4L2, CTSS, LAIR2, MT-ND4, CSRP1, FKBP5, TWF1, GIMAP5, SYNGR1, VIM, ILF3, KLF6, CD7, RPL39, STAT1, PRDX1, EPSTI1, SARAF, HLA-C, HNRNPL, DYNLT1, RPS10, GLTP, SHKBP1, AOAH, U2AF1, BUD23, LPGAT1, HOPX, MT-ND3, CIRBP, BIN1, RPL36A, MT-CYB, PTGDR, MGST3, S100A8, SNRPG, RPL38, CD48, ZFP36L2, ZFP36, TMEM219, RPL22L1, MT-CO3, RPL23A, TYROBP
